Paper: PMC9674312
Gene lists read by software from the paper's tables and supplementary files (Rummagene). Names were converted to human gene symbols, whatever the organism studied; row order is not kept.

Column: PBI-20-2284-s002.xlsx-Zhu_et_al_2015-C1
Caption: four of 27 validated FSPEs (14.8%) can also be found in reported data (Data **S3**)  Data S3 Detailed information of primers used in this study  Click here for additional data file
Genes (8): C5, C4A, C6, C2, C3, F2, C7, CYRIB
